Source: Rummagene, which extracts columns of genes from supplementary tables. Genes are given as human symbols even where the study used another organism, and not in the table's order.

Genes (6): CRTAP, COL1A1, WNT1, SERPINF1, COL1A2, IFITM5
Column: 41598_2022_6063_MOESM1_ESM.doc-0-Mutated_gene
Caption: genetic musculoskeletal diseases. Demographics of OI patients and HCs are shown in Supplemental Table **A.1**  Supplementary Tables

Paper: PMC8844034
